Paper: PMC11465905
Source: Rummagene, which extracts columns of genes from supplementary tables. Genes are given as human symbols even where the study used another organism, and not in the table's order.

Column: res-135-910-s008.pdf-1-ACTN2
Genes (22): TNNC1, MYOZ2, MYL7, FLNC, NEXN, MYL4, MYH6, TCAP, OBSCN, MYL3, TPM1, MYH7, MYL2, LDB3, MYPN, TNNI3, TTN, CSRP3, TNNT2, MYBPC3, MYZAP, NEBL
